Paper: PMC13678356
Source: Rummagene, which extracts columns of genes from supplementary tables. Genes are given as human symbols even where the study used another organism, and not in the table's order.

Column: v1.xml-Table_3-RNA_target
Genes (6): CLDN1, GAPDH, HSPA1A, JAM2, OCLN, TJP1

Column: v1.xml-Table_15-Items
Genes (6): CLDN1, HSPA1A, JAM2, OCLN, PC, TJP1
